Source: Rummagene, which extracts columns of genes from supplementary tables. Genes are given as human symbols even where the study used another organism, and not in the table's order.

Genes (127): ACTG1 ADAR ADCY2 AGRN APOL2 APOL6 ATP5IF1 B2M BLTP2 BST2 BTN3A2 C1QL1 CASP7 CBX6 CDK18 CIRBP CMPK2 CMTR1 CNP DDX60 DDX60L DTX3L EEF2 EIF2AK2 EPSTI1 FARP1 GRINA HELZ2 HERC5 HERC6 HNRNPUL1 IFI16 IFI27 IFI30 IFI35 IFI44 IFI44L IFI6 IFIH1 IFIT1 IFIT3 IFIT5 IFITM3 IRAK1 IRF7 IRF9 ISG15 ISG20 LAP3 LGALS3BP LGMN LRP11 LY6E MAPK3 MARCKSL1 MDK MGLL MOV10 MX1 MX2 MYD88 NAPA NLRC5 NT5DC2 OAS1 OAS3 OGFR PARP10 PARP12 PARP14 PARP9 PCMTD1 PLAAT4 PLSCR1 PML PNRC1 PPIB PPM1K PPP1R9B PRAF2 PRKD2 PSMB8 PSMB9 PSME1 PTPRF RCAN2 RIGI RNF213 RSAD2 RUNDC3A SAMD9 SAMHD1 SERPING1 SERTM2 SHFL SHISA5 SLFN5 SMIM32 SP100 SP110 SPATS2L SRP9 SST STAT1 STAT2 TAP1 TAP2 TDRD7 TENT5A TIMM10 TMEM140 TMSB10 TNFSF10 TRAPPC1 TRIM14 TRIM21 TRIM25 TRIM5 TRIM56 UBA7 UBE2L6 UFC1 UNC93B1 USP18 USP25 VWA5B2 ZNFX1
Column: media-3.xlsx-Sheet1-EC_cells_2_MDA5_627_-_Ctrl_vs_IFNa_24_h

Genes (124): ACTG1 ADAR AGRN ANKFY1 APOL2 APOL6 ATP5F1E ATP5MC2 ATP5ME ATP5MG B2M BST2 BTN3A1 BTN3A2 C1QL1 CAMK2N1 CBX6 CERK CHMP4B CIRBP CMPK2 DDX60 DDX60L DPYSL2 DTX3L EEF1G EEF2 EIF2AK2 EIF4B ENO2 EPSTI1 ERO1A FASN FBXO6 GABARAP GPX4 GRINA H3-3A HELZ2 HERC5 HERC6 HSP90AB1 IDS IFI27 IFI30 IFI35 IFI44 IFI44L IFI6 IFIH1 IFIT1 IFIT2 IFIT3 IFIT5 IRF7 IRF9 ISG15 ISG20 LAP3 LGALS3BP LY6E MAGED1 MDK MOV10 MT-ATP6 MT-CO3 MT-CYB MT-ND3 MT-ND4 MUL1 MX1 NAPA OAS1 OAS3 OGFR PARP10 PARP12 PARP14 PARP9 PLSCR1 PML PNRC1 PPM1K PRKD2 PSMB8 PSMB9 PSME1 RAB13 RAB3B RIGI RNF213 ROMO1 RSAD2 RUNDC3A SAMD9 SAMHD1 SHFL SHISA5 SLFN5 SP100 SP110 SPATS2L STAT1 STAT2 TAP1 TAP2 TAPBP TDRD7 TMEM140 TMEM62 TRIM14 TRIM21 TRIM25 TRIM34 TRIM5 TRIM56 UBA52 UBA7 UBE2L6 UNC93B1 USP18 VWA5B2 WSB2 ZNF638
Column: media-3.xlsx-Sheet1-EC_cells_2_MDA5_627_-_Ctrl_vs_IFNa_48_h

Genes (26): ACTG1 ADAR BEX2 BUB3 CDK2AP1 DNAJC5 FUS GTF2F2 IDI1 ISCU JAZF1 KIF12 KRT18 MT-CO1 MT-CO2 NOL7 PROSER3 RTRAF SERF2 SERPINF2 SPCS1 SRP9 SRPRA TATDN2 TBL1X TLK2
Column: media-3.xlsx-Sheet1-EC_cells_2_MDA5_627_-_Ctrl_vs_poly_I_C_24_h

Genes (21): AMPD2 ARL6IP4 CALM2 ENO2 GOLPH3 GRIPAP1 LENG8 MAPK3 MT-ATP6 MT-CO1 MT-CO3 MT-CYB MT-ND3 MT-ND4L MUL1 NDUFA5 PTMS TUBA1B UBL3 UQCRC1 ZNF638
Column: media-3.xlsx-Sheet1-EC_cells_2_MDA5_627_-_Ctrl_vs_poly_I_C_48_h

Genes (7): ARGLU1 FUS KIF12 LENG8 RTRAF TBL1X UBE2E2
Column: media-3.xlsx-Sheet1-EC_cells_2_MDA5_627_-_Ctrl_vs_CVB3_24_h

Genes (14): ACTB AKIRIN1 ARHGEF10L ARL6IP4 BEX3 EIF1 EIF2S3 ENO2 GRIPAP1 HSPA1B NDUFA5 REEP5 SST TUBA1B
Column: media-3.xlsx-Sheet1-EC_cells_2_MDA5_627_-_Ctrl_vs_CVB3_48_h

Genes (462): AAMP ABAT ABHD12 ACADVL ACAP3 ACTG1 ACTR1B ADAR ADCY2 ADGRG1 AGRN AGT AHCY AHDC1 ALKBH5 AMPD2 ANKFY1 ANXA6 AP3B1 APOL2 APOL6 ARHGAP35 ARHGEF10L ARID4B ARL6IP4 ARL8A ARMCX1 ARRDC3 ASS1 ATF3 ATP1B1 ATP5IF1 ATP5MC2 ATP5ME ATP5MG ATP6V1F ATRNL1 B2M BAG6 BBLN BCAT2 BLTP2 BRD4 BRI3 BSG BST2 C12orf57 C1QL1 C3orf52 CALCOCO2 CALD1 CALR CAMK2N1 CAPN2 CASC3 CATSPER2 CBX4 CBX6 CCDC194 CCNL2 CCS CCSER2 CD47 CD63 CD68 CD74 CD81 CDK18 CDS2 CEACAM1 CELF1 CELF3 CHD2 CHD7 CHGA CHMP3 CHMP4B CHMP5 CHPF CIMAP1B CIRBP CKB CLASRP CLCN7 CLINT1 CLN3 CLTB CLU CMPK2 CMTR1 CNGA3 CNIH2 CNP COL27A1 COL4A5 COL5A2 CORO7 COX7A2 COX8A CPEB4 CPQ CRIP2 CRMP1 CRY2 CSNK1D CTSB CYTH2 DCP1A DCTN1 DDOST DDR1 DDX1 DDX60 DDX60L DGLUCY DLG5 DNAJA1 DNPEP DRAP1 DSP DTX3L DUSP1 DVL3 ECE1 EEF1A2 EEF1G EEF2 EFR3A EID1 EIF2AK2 EIF3A EIF3L EIF4A3 ELF3 ENPP2 EPSTI1 ESYT1 ETV6 EVA1B EVL EXT1 FAR1 FARP1 FASN FKBP1B FOS FTH1 GABARAP GCG GGA2 GIPR GLUL GNB1 GNB2 GNG4 GNS GPAT4 GPC1 GPRC5C GPX4 GRINA GRN GTF2F1 GTPBP1 GTPBP2 H1-0 H1-2 H2AJ H2BC21 H3-3A HADHA HAGH HDGFL3 HELZ2 HERC5 HERC6 HES1 HES4 HEXA HEXD HID1 HIRA HNRNPA0 HNRNPUL1 HOPX HPN HSD17B14 HSP90B1 HSPA1B HSPA5 ID1 IER2 IFI30 IFI35 IFI44 IFI44L IFI6 IFIH1 IFIT1 IFIT3 IFIT5 IGFBP5 IL17RC INO80B INS IRAK1 IRF7 IRF9 ISG15 ITFG1 ITM2B ITPR1 JUN JUNB KALRN KANSL1 KCNJ6 KIF12 KIF5C KLF6 LAMP2 LAMTOR1 LAP3 LARP1 LENG8 LGALS3BP LGMN LIMD1 LNPEP LPP LRCH2 LRP11 LY6E MANF MAP1LC3A MAP2 MAP2K2 MAP4 MAPK13 MAPK3 MAPRE3 MARCKS MARCKSL1 MATCAP1 MAX MCF2L MCFD2 MDK METRN MGAT4B MICAL1 MID1IP1 MIF MKLN1 MMP24OS MOV10 MT-CO1 MT-CO3 MT-ND1 MT-ND2 MT-ND3 MT-ND5 MVB12B MVD MX1 MX2 MXD4 MYD88 MYDGF MYO16 NAPA NAV1 NDUFA2 NEU1 NF1 NHERF1 NLRC5 NME2 NME3 NONO NOP53 NPDC1 NPEPL1 NREP NSD1 NSMCE3 NUCB2 OAS1 OAZ1 OGFR OPTN P4HA2 PARP10 PARP12 PARP14 PARP6 PARP9 PBXIP1 PCBD1 PCGF2 PDIA3 PDIA6 PEG10 PHLDB3 PHPT1 PI4KB PIK3C2A PITPNM2 PJA2 PKIB PLEKHA6 PLIN3 PLSCR1 PML PNPLA7 PNPT1 PNRC1 POLR1D PPDPF PPIB PPM1K PPP1R15B PPP1R9B PPP6R1 PRKD2 PSD PSMB8 PSME1 PTGES2 PTMS PTOV1 PTPRF PTPRN PTPRN2 PTPRS QARS1 QRICH1 RAB11FIP3 RAB13 RAB26 RAB3B RABAC1 RABGAP1L RAD23A RBCK1 RBM15B RCN1 REC8 RELCH RGL2 RGL3 RGS2 RGS4 RHBDD2 RIGI RIMBP2 RIMKLB RNASE4 RNASEK RNF11 RNF213 RNF31 RNF44 RNH1 RSAD2 RUNDC3A S100A6 SAMHD1 SAT1 SAT2 SCARB2 SCLT1 SEC11A SEC24D SELENOH SELENOW SERPINI1 SETD5 SH3BGRL SHC2 SHFL SHISA5 SIL1 SLC12A7 SLC18A1 SLC25A1 SLC26A11 SLC29A4 SLITRK1 SMAD2 SMG5 SMIM32 SP100 SP110 SP3 SPAG9 SPATS2L SPTBN4 SPTSSB SRPRA SST ST6GAL1 STAT1 STAT2 STMN2 STT3B STX1A SYNRG TAF10 TAP1 TAP2 TAPBP TCAF1 TDRD7 TENT5A THBS3 TIMM10 TLE5 TMEM140 TMEM176B TMEM259 TMEM59 TMEM63A TMSB10 TNFSF10 TRAPPC5 TRIM14 TRIM25 TRIM26 TRIM5 TRIM56 TRIP12 TTR TXNDC15 UBA7 UBE2L6 UBXN6 UFC1 UNC93B1 USF2 USP18 USP25 UVSSA VARS1 VAT1 VIL1 VWA5B2 WDFY1 WDR82 WSB2 XIAP XRN1 YIPF3 YPEL5 YWHAE ZBTB46 ZC3H15 ZC3HAV1 ZNF580 ZNF703 ZNF821 ZNFX1
Column: media-3.xlsx-Sheet1-EC_cells_3_MDA5_627_-_Ctrl_vs_IFNa_24_h

Genes (311): ABHD12 ACP2 ACTG1 ADAR AGFG1 AGRN AHCY AKAP8L ANKFY1 APOL2 APOL6 ARHGAP5 ARHGEF10L ARL6IP4 ARMCX1 ATG5 ATP5F1E ATP5MC2 ATP5ME ATP5MG B2M BBLN BCAT2 BRD10 BRD4 BRSK1 BST2 C1QL1 C1orf122 C21orf58 CALD1 CALR CAMK2N1 CAPN1 CBX6 CCDC8 CCS CD63 CD68 CD74 CELF3 CHGA CHMP5 CHPF2 CIRBP CKB CLN3 CMPK2 CMTR1 CNIH2 CNP COL5A2 COX4I1 COX7A2L CSTB CTSB CXXC4 DDX60 DDX60L DHX34 DNAJA1 DNPEP DPYSL2 DTX3L DUSP1 EDIL3 EEF1G EIF2AK2 EIF3L EIF6 EMC7 ENO2 EPSTI1 ERO1A EXOC6 EXT1 FAR1 FARP1 FOXA1 GABARAP GCG GCH1 GIPR GOLGA3 GPC1 GPC3 GPX4 GRINA GRIPAP1 GTPBP1 H1-0 H2AJ HDAC1 HDAC5 HELZ2 HERC5 HERC6 HES4 HNRNPUL1 HOOK1 HSD17B14 HSP90AB1 ID1 ID4 IDS IFI30 IFI35 IFI44 IFI44L IFI6 IFIH1 IFIT1 IFIT3 IFIT5 INTS3 IRF7 IRF9 IRX1 ISG15 ISYNA1 ITM2B IWS1 KAT2A KIF1B KLF4 KLHDC2 KLHL15 LAP3 LDOC1 LGALS3BP LGMN LLGL2 LRCH2 LSR LUC7L2 LY6E MAGED1 MAP1B MAP1LC3A MAP2 MAPK8IP2 MAX MCF2L MDK METRN MICAL1 MIER1 MOV10 MPRIP MSMO1 MT-ATP6 MT-CO1 MT-CO2 MT-CO3 MT-CYB MT-ND3 MT-ND4 MT-ND4L MT-ND5 MX1 MYD88 MYO15B MYO3A NAPA NDUFA13 NDUFA2 NDUFA3 NECAB2 NEURL1 NIPSNAP1 NLRC5 NOP53 NPLOC4 NREP OAS1 OGFR OPTN P3H4 P4HTM PARP10 PARP12 PARP14 PARP9 PAX6 PBXIP1 PCGF3 PCM1 PCSK2 PDIA3 PHPT1 PI4KB PLSCR1 PLXNA2 PML PNPLA7 PNPT1 PNRC1 POLR1D PPIB PPM1K PPP1R15B PPP2R3B PRDX2 PRKCG PRKD2 PSD PSMB8 PSME1 PTAR1 PXN PYGO2 QPRT RAB13 RAB15 RAB3B RAB3C RABGAP1L RABL6 RAD51B RALGPS1 RBCK1 REC8 REXO2 RGS2 RGS4 RIGI RNASE4 RNF213 RNF31 RNF4 RSAD2 RUNDC3A S100A6 SAMHD1 SAT2 SCARB2 SCGN SCLT1 SDK2 SELENOW SENP6 SEPTIN9 SERPINI1 SH3YL1 SHANK2 SHFL SHISA5 SLC12A7 SLC29A1 SLC43A1 SLC66A2 SNX1 SOX4 SP100 SP110 SP3 SPATS2L SPTAN1 SST SSTR2 STARD10 STAT1 STAT2 STMN2 SUMO3 SUPT5H SUPT6H SYNGAP1 TAP1 TAP2 TDRD7 TENT5A TIMM10 TLE5 TMEM205 TMSB10 TOM1L1 TRAPPC9 TRIM14 TRIM25 TRIM26 TRIM56 TRIP12 TTC3 TTLL5 TXNIP UBA7 UBE2L6 UFC1 UNC13A UNC13B UNC93B1 USP16 USP18 USP25 VIL1 VTN VWA5B2 WNK4 WNT4 WSB2 XIAP XKR7 XRN1 ZC3HAV1 ZFAND3 ZNF580 ZNF608 ZNF638 ZNFX1 ZSCAN18
Column: media-3.xlsx-Sheet1-EC_cells_3_MDA5_627_-_Ctrl_vs_IFNa_48_h

Genes (419): ABCA5 ABHD16A ACADVL ACTG1 ACTN1 ACTR1A ACVR2B ADAR ADGRL1 AHCY AHSA1 AKAP11 ALDH1A1 ALG2 AMER3 AMPD2 ANAPC11 ANXA6 AP1G2 APLP1 APMAP APOE APP ARHGAP1 ARHGAP35 ARHGAP5 ARHGDIA ARL6IP5 ARL8A ARPC5L ASCL1 ATF3 ATOX1 ATP5F1E ATP5IF1 ATP5MC2 ATP5MC3 ATP6V0C ATP6V0D1 ATP6V1F ATRAID B2M B4GALT5 BCKDHA BCOR BCR BEX1 BSG BTG2 C1orf122 C2orf68 C6orf120 CACNA2D2 CALCOCO2 CALR CAMK2N1 CAPNS1 CBFA2T2 CBX5 CBX6 CCDC14 CCDC47 CCNL2 CD151 CD24 CD276 CD59 CD74 CD81 CD99 CDCP1 CDH2 CDK5R2 CELF3 CENPB CERS6 CFL1 CHGA CHGB CHMP1B CHPF CKAP4 CKB CLSTN1 CLU CNGA3 COG1 COL5A2 COMMD7 COX4I1 CPE CRYBA2 CST3 CSTB CTSB CTSD CYB5R1 CYB5R3 DCAF7 DDB1 DDR1 DIP2C DNAJC5 DNASE2 DRAP1 DSP DUSP1 DYNC1H1 ECE1 EEF1G EEF2 EGR4 EI24 EIF4A3 EIF4G1 EMC10 ENO1 EPM2AIP1 ESYT1 ETFB ETS2 FADS2 FAM120AOS FAM171A2 FASN FBRS FBXO2 FIBP FOS FOXA1 FOXA2 FOXK1 FTL FURIN FUS GANAB GCG GCHFR GDF15 GHITM GIPR GIT1 GNG4 GNS GOLM1 GPC3 GPRC5C GRIPAP1 GRN GRSF1 GTF2F1 GUSB H1-0 H1-10 H1-2 H3-3A HEPACAM2 HES1 HMGCR HOPX HSP90AA1 HSP90AB1 HSPA1B HSPA5 HSPA8 HYAL2 HYOU1 ID1 ID4 IER2 IFI6 IGFBP2 IGFBP5 INS INSM1 IP6K1 IRF2BPL ITCH ITM2B ITM2C JAK1 JAZF1 JTB JUN JUNB JUND KCTD12 KIF12 KIF1A KIF3B KIFC2 L1CAM LAMP1 LAPTM4B LASP1 LGALS3BP LGMN LMNA LRIG1 LRP11 LRPAP1 LRRC10B LRRC4B LSM4 LUC7L3 LY6H MAFB MAGEH1 MAP1B MAPK10 MAPK13 MARCKS MBOAT7 MCF2L MCOLN3 MDM4 MMP15 MMP24 MT-ATP6 MT-CO1 MT-CO3 MT-CYB MT-ND2 MT-ND3 MT-ND4 MT-ND4L MT-ND6 MTCH1 MVD MYDGF MYEF2 NACC1 NAT14 NDUFA11 NDUFA13 NDUFA2 NDUFB11 NDUFB9 NECTIN1 NECTIN2 NEFM NEU1 NEUROD1 NHSL3 NICOL1 NKX6-1 NOL4 NOL4L NR4A1 NR4A2 NSMCE3 NUCB1 NUCLEOLIN NYNRIN OS9 OTUB1 OTUD5 P4HA2 PAFAH1B3 PAPOLA PBXIP1 PCDH1 PCSK1 PCSK1N PCSK2 PDIA3 PDIA6 PEG10 PERP PFDN2 PIGT PITPNM1 PKIB PLCB4 PLCXD1 PLD3 PLIN3 PLOD3 PMVK PNISR PNMA1 PODXL2 POLR2L POR PPP1R7 PPP4C PPT1 PRDX2 PRDX5 PRKCSH PRNP PROSER3 PRPF8 PSAP PSMA7 PSMB5 PSMF1 PTMS PTPA PTPRN PUF60 PYGO2 R3HDM4 RAB7A RAD23A RBM15B RBM25 RBM39 RCAN3 REEP5 RETREG2 RGL3 RGS2 RHOA RHOB RHOC RIC3 RNF187 RRBP1 RSRP1 S100A11 SCAF1 SCAMP4 SCFD1 SCG2 SEC61A1 SEC62 SELENOP SERPINF2 SEZ6L2 SF3B1 SF3B5 SHC2 SLC39A6 SLC6A17 SMAD2 SMC1A SNRNP70 SNU13 SNX17 SOX4 SPCS1 SPEG SPINT1 SPINT2 SPTBN1 SRP68 SRPRA SSRP1 SST SSTR1 ST6GAL1 STARD10 STX16 STX1A SUMO3 SUN2 SYT11 SYT13 TAF10 TAX1BP3 TBC1D16 TBL1X TCAF1 TCEAL3 TCN2 TENT5C TIA1 TIMP1 TMED3 TMEM132A TMEM147 TMEM176A TMEM54 TMEM59 TMSB4X TMX4 TOMM7 TPP1 TSPAN13 TSPYL1 TSR3 TTC3 TTR TUFM UBA1 UBA52 UBE2E2 UBR2 UFC1 ULK1 UNC80 USP22 UXT VAT1 VGF VIM VKORC1 VPS13C VPS26B VTN VWA1 VWA5B2 WDFY3 WDR83OS WNT4 WSB1 XBP1 YBX1 YPEL5 YWHAG ZBED1 ZC3H15 ZCCHC3 ZFAND1 ZNF467 ZNF638 ZNF768 ZRANB2
Column: media-3.xlsx-Sheet1-EC_cells_3_MDA5_627_-_Ctrl_vs_poly_I_C_24_h

Genes (176): ADCY2 ADGRG1 ADGRG4 ADGRL1 AEBP2 AMPD2 ANAPC11 ANAPC16 APOE ARGLU1 ARHGAP35 ARL6IP4 ATP5IF1 ATP5MC2 ATP9A ATRNL1 BAZ2A BTG2 CALCOCO2 CAMK2N1 CASC3 CBX6 CCNY CD200 CD276 CD46 CD68 CD81 CD99 CEACAM1 CHLSN CHORDC1 CHPF CHTOP CIC CLK1 CLSTN3 CLTB COMMD7 CTSD DDOST DDR1 DNMT3A DUSP1 ECH1 EEF1A2 EEF2 EIF6 ELL2 ELP2 ENO2 ERLEC1 EVL FAM222A FASN FGD4 FKBP1B FOXA1 GCG GNAI2 GNB1 GNB2 GNG10 GOLPH3 GRIPAP1 H2AJ HERPUD1 HIGD1A HNF1A HNRNPA2B1 HOOK1 HSP90B1 HSPD1 HSPH1 ID1 ID4 IDI1 IGFBP2 INS INSM1 INTS3 IRAK1 IRX1 JUND KAT2A KLHDC2 KPNA4 KRT8 LAMTOR1 LASP1 LENG8 LMNA LUC7L2 LY6H MAP2K2 MAP7D1 MAPK13 MAPK3 MARCHF7 MARCHF8 MAT2A MCOLN3 MGAT4A MID1IP1 MIDN MMP24OS MORF4L2 MT-ATP6 MT-CO1 MT-CO2 MT-CO3 MT-CYB MT-ND3 MT-ND4 MT-ND4L MT-ND5 MTCH1 MYH14 MYO15B NCKAP1 NDUFA5 NECTIN2 NICOL1 NME3 NOP53 NUTF2 PALLD PDCD4 PDLIM4 PGGHG PKN1 PNMA3 PPDPF PRRC2A PTMS PTPRN2 PTPRS R3HDM4 RAB15 RAB3B REEP5 RNF11 RNF187 RSRP1 SAT2 SERPINF2 SEZ6L2 SLC29A1 SLC39A11 SMIM32 SPCS1 SRRM2 SRSF5 SSR4 SST STMP1 SUMO3 TAF10 TAF1D TIA1 TIAL1 TMED4 TP53I13 TRAF4 TRAPPC5 TTR UBL3 UBXN1 UBXN6 USP22 VIM VSTM2A WNT4 XBP1 ZFP36L2 ZNF638
Column: media-3.xlsx-Sheet1-EC_cells_3_MDA5_627_-_Ctrl_vs_poly_I_C_48_h

Genes (222): ACTN1 ADD1 ADGRG4 ADGRL1 AIP AMT APLP1 APOE ARGLU1 ARHGDIA ARL2 ARL6IP4 ATG16L2 ATOSA ATP5F1B ATP5IF1 ATP6V1G1 ATXN7 BASP1 BBLN BICD1 BSG BTBD2 C12orf75 C1orf122 CACNA1D CALCOCO2 CALM3 CAND1 CCDC124 CCDC6 CCDC8 CD68 CDCP1 CDK5R2 CELF4 CEPT1 CHD4 CHPF CKB CNBP CNDP2 COBLL1 COPG1 COX7A2 COX8A CST3 CTSD CUTA CYSTM1 CYTH1 DAP DBNL DCX DDX3X DEAF1 DELE1 DMTN DPH6 DRAP1 DUSP1 DYNC1I2 ECD ECH1 EIF4EBP2 EIF4H EMC10 EPC1 FAM199X FBRS FBRSL1 FLYWCH2 FOXP4 FUS FXR2 GATAD1 GCH1 GNB1 GOLM1 GPC3 GPRC5C GTF2F1 GTPBP6 H1-0 H1-10 H1-2 HAGH HDGF HERC4 HEXIM1 HM13 HSP90AB1 HSPA5 ID1 IDS IER2 IFI6 IGFBP2 INSM1 IRF2BPL IRX1 ITM2C JUN JUND KCTD12 KIF12 LAMTOR1 LENG8 LGALS3BP LLGL2 LMAN1 LONP1 LRPAP1 MAFB MAN2A1 MAP7D1 MAPK10 MAPK13 MARCKS MARCKSL1 MID1IP1 MIDN MINK1 MLLT6 MMUT MPV17 MT-CO1 MT-CO2 MT-CYB MT-ND2 MT-ND3 MT-ND4 MT-ND6 MTCH1 MTCL3 MXD4 MXRA7 MYH14 NACC1 NECTIN1 NECTIN2 NEU1 NEUROD1 NHSL3 NOP53 NPTX2 NRXN1 NUCLEOLIN ONECUT2 P4HA2 PAPOLA PCGF3 PERP PHF2 PHF3 PHPT1 PIGT PKIB PKN2 PODXL2 PPDPF PPIB PPP1R1A PPP4R3B PPP6R1 PRKCSH PROC PROSER3 PRRC2A PSMD3 PTBP2 PTMS QPRT RAB13 RAB1A RAB7A RAD23A RBM14 RBM47 RIC3 RNF187 SAMD12 SDF4 SEC62 SELENON SEZ6L2 SH3KBP1 SLC25A1 SMARCA4 SOX4 SPATA13 SRC SRGAP3 SRPRA STK24 STX1A TARBP1 TAX1BP3 TBL1X TCEAL3 TCEAL4 TERF2IP TMEM138 TMEM141 TMSB15B TRAPPC4 TRPC4AP TTC7B TXLNA UBE2E2 UBXN6 UNC13B USF2 USP22 VAC14 VAMP2 VASP VTN YTHDF2 ZC3H7B ZFP36L2 ZZEF1
Column: media-3.xlsx-Sheet1-EC_cells_3_MDA5_627_-_Ctrl_vs_CVB3_24_h

Genes (680): AARS1 ABCA5 ABCA7 ABCD3 ACACA ACAP2 ACAP3 ACBD3 ACTB ADAM10 ADAR ADGRG1 ADGRG4 ADGRL1 ADK AEBP2 AGBL4 AGPAT1 AGPAT4 AGRN AHI1 AIFM1 AIMP1 AKIRIN1 AKT3 ALCAM ALG13 ALS2 AMER3 AMPD2 AMPD3 AMT ANAPC11 ANAPC16 ANAPC7 ANKRD17 ANKS1B ANKS4B AP3S2 APOE ARHGAP1 ARHGAP12 ARHGAP18 ARHGAP33 ARHGAP35 ARHGEF10L ARID2 ARID3A ARL15 ARL2 ARL6IP4 ARMC8 ARMCX3 ARPC2 ARRDC3 ARVCF ASCC3 ASH1L ATAD2B ATF2 ATL2 ATM ATOSA ATP5IF1 ATP9B ATRNL1 ATXN2 BAZ2B BIRC6 BIVM BKGD BPTF BRD4 BSG BTAF1 BTBD1 BTBD2 BTBD9 BTF3L4 C12orf75 C2CD5 CACNA2D1 CALM3 CAND1 CAPN1 CAPN7 CAPRIN2 CAPS CASK CATSPER2 CCDC14 CCDC186 CCNY CCT6A CD200 CD276 CD2AP CD46 CD47 CD63 CD99 CDC16 CDC42BPA CDK13 CDK5R2 CDKAL1 CEP57 CFL1 CHD2 CHGA CHM CHORDC1 CHPF2 CLASP2 CLASRP CLCC1 CLIP4 CLK1 CLTB CLU COL27A1 COL6A1 COL6A2 COMMD7 CORO7 COX8A CPSF6 CST3 CSTF3 CTNND1 CTPS1 CUL3 CXXC5 CYB5R3 CYB5R4 CYRIB DACH2 DBNL DCTN4 DCUN1D2 DDOST DDR1 DDX17 DDX3X DDX5 DEAF1 DENND4A DENND4C DHX15 DLG1 DLG5 DMTF1 DMWD DMXL2 DNM1L DNM2 DOCK6 DOP1A DPP10 DRAM2 DRAP1 DST DVL1 DYM ECD ECPAS EDEM1 EDEM3 EEF1A2 EEF1AKMT2 EEF1G EEF2 EGR1 EHBP1 EIF1 EIF1B EIF2S3 EIF4A2 EIF4G3 EIF6 ELF2 ELL2 ELP2 EMC10 ENO2 ENTPD4 EPB41L5 EPC1 EPS8L2 ERLEC1 ETNK1 EVI5 EXOC2 FAM234A FAM50A FASN FBRS FBXL16 FBXL17 FBXO7 FER FNBP1L FNBP4 FNDC3A FOXA1 FOXA2 FOXJ3 FOXP4 FRY FRYL FSD1L FTL FUBP1 FURIN GAA GALK2 GATD1 GBA2 GCG GCLC GDAP1 GLRX3 GNAI1 GNB2 GNG10 GOSR2 GPAT4 GPBP1 GPI GRAMD2B GRIA2 GRIPAP1 GRK2 GSK3B GTF2I GTF3C3 H1-0 H1-10 HDAC1 HEATR5B HECTD2 HELZ HEPACAM2 HERC4 HERPUD1 HERPUD2 HIGD1A HNRNPA2B1 HNRNPC HNRNPD HNRNPH3 HNRNPLL HNRNPU HOOK1 HOOK3 HPN HSD17B14 HSP90B1 HSPH1 HYCC1 IBTK IDH1 IER2 IFI6 INS INSM1 INTS11 INTS6 IRAK1 IRS2 IST1 ITFG1 ITM2C ITSN2 IVNS1ABP JMJD1C JUN JUNB JUND KANSL1L KANSL2 KAT2A KAT6A KCNT2 KCTD12 KCTD3 KDM4C KDM6A KIDINS220 KIF12 KIF1A KIF1B KIF5B KIFC2 KIZ KLHDC2 KMT5B KPNA1 KRIT1 LAMA5 LAMP1 LAMP2 LARP4 LASP1 LCORL LENG8 LLGL2 LRBA LRCH2 LRCH3 LRIG2 LRPAP1 LUC7L3 LYPLAL1 LYST MAFB MAML3 MAN2A1 MAP1LC3A MAP3K4 MAP4K4 MAP7D1 MAPK1 MAPK10 MARCHF6 MARCHF7 MARCKS MAT2A MCF2L MCOLN3 MDM4 MED23 MEIS1 MFF MFSD6 MGAT4A MICU2 MICU3 MINK1 MKLN1 MLLT10 MLLT6 MMP24OS MOB1B MON2 MORF4L2 MOSPD2 MPHOSPH9 MPV17 MROH1 MT-CO1 MT-CO2 MT-CO3 MT-CYB MT-ND3 MT-ND4L MTCL3 MTERF2 MTERF4 MTMR12 MTPAP MXD4 MYBBP1A MYDGF MYO1D MYO6 MYO9A MYSM1 N4BP2L2 NARS1 NBAS NCKAP1 NDUFA13 NDUFA5 NDUFV2 NECAP1 NECTIN2 NEMF NEUROD1 NF1 NHERF1 NICOL1 NOP53 NPDC1 NR3C1 NRDC NRXN1 NSD2 NSUN6 NUP133 OCIAD1 OCLN OGT ONECUT2 ORMDL1 P2RX4 P4HA2 PAFAH1B1 PAN3 PATJ PAXBP1 PBRM1 PCDHA5 PCGF2 PCM1 PCMTD1 PCMTD2 PCNX1 PCNX2 PCSK1N PDCD4 PDE4D PDE8A PDXDC1 PEG10 PFN2 PGGHG PGRMC2 PHF14 PHF20L1 PHF3 PHKB PHYKPL PICALM PIP4P1 PJA2 PKD1 PKN1 PLEKHA1 PLEKHA5 PLEKHB2 PLXNB1 PLXNB2 PMPCB PNISR PNN PNPLA7 POLDIP2 POLR2B PPDPF PPFIBP1 PPP1R9B PPP2R1B PPP3CB PPP4R3A PPP4R3B PREPL PRKD3 PRP4K PRPF39 PRPF40A PRRC2C PSAP PSME4 PTAR1 PTBP2 PTK2 PTMS PTPRD PTPRN PTPRN2 PUM2 PYGO2 RAB10 RAB11A RAB1A RAB3GAP1 RAB3IP RABAC1 RABEP1 RABGAP1L RABGGTB RALGAPA2 RANBP3 RAP1GAP RAP1GAP2 RASA1 RB1CC1 RBBP6 RBBP7 RBM15B RBM25 RBM26 RBM33 RBM41 RBM5 RC3H2 RCN1 RCOR3 REEP5 REPS1 RFX3 RGL3 RHOB RIC3 RNF114 RNF128 RNF187 ROCK1 ROMO1 RPRD1A RRBP1 RSBN1L RSRP1 RUFY2 S100A11 S100PBP SAMD12 SAT2 SBF1 SCD SCFD1 SCRIB SEC24A SEC31A SENP6 SERPINF2 SESTD1 SH3GLB1 SH3GLB2 SH3YL1 SHC2 SHISA5 SIPA1L1 SKIC3 SLC25A16 SLC25A53 SLC26A11 SLC29A4 SLC2A4RG SLC35F5 SLC36A4 SLC39A9 SLC41A2 SLC7A8 SLC8A1 SMARCA1 SMARCA5 SMC5 SMCHD1 SMG1 SMIM32 SNAPC3 SNRNP40 SNX13 SNX14 SOAT1 SOX4 SPAG9 SPECC1L SPEG SPG11 SPG21 SPIN1 SPINT2 SRP54 SRSF5 SST STAG2 STAU2 STK40 STRN4 STT3B STUB1 STX1A STX3 STXBP4 SUCLG1 SUGP2 SUPT20H SUPT5H SURF4 SYMPK SYNRG SYT14 TAF10 TAF1D TAF2 TARBP1 TBL1XR1 TCERG1 TCF25 TENT2 THAP6 TIA1 TIAL1 TLE5 TLK1 TM9SF2 TM9SF3 TMEM131 TMEM176A TMEM176B TMEM39A TMEM59 TMSB15B TMSB4X TNKS TNKS2 TOLLIP TPP2 TRA2A TRAM1 TRIM8 TRIP12 TTC14 TTC17 TTR TUSC3 TUT4 TUT7 TXNIP TYK2 UBA6 UBE2D3 UBE2V1 UBE3A UBE3C UBR2 UBR5 UBXN2B UBXN4 UBXN6 UFM1 UGGT2 UNC50 UNC80 USP14 USP32 USP33 USP34 USP48 USP8 USP9X UVRAG VAMP2 VASP VIM VPS13B VPS13C VPS36 VPS41 VPS45 VPS53 VPS54 VPS8 VTN WASHC4 WASL WDR27 WDR33 WDR75 WDR82 WNK1 WRN WSB1 XBP1 XIAP XKR7 XPR1 YTHDC1 ZBTB25 ZCCHC3 ZDHHC17 ZDHHC6 ZFAND2B ZFP36L2 ZFR ZFYVE16 ZMYM2 ZMYM4 ZMYM5 ZMYND8 ZNF337 ZNF483 ZNF512B ZNF518A ZNF644 ZNF711 ZRANB1
Column: media-3.xlsx-Sheet1-EC_cells_3_MDA5_627_-_Ctrl_vs_CVB3_48_h

Genes (56): ADAR B2M BST2 CMPK2 DDX60 DDX60L DTX3L EEF2 EIF2AK2 EPSTI1 HELZ2 HERC6 IFI27 IFI35 IFI44 IFI6 IFIT1 IFIT3 IFIT5 IFITM3 IRF9 ISG15 LGALS3BP LGMN LY6E MX1 NAPA OAS1 PARP10 PARP12 PARP14 PARP9 PLSCR1 PPM1K PSMB8 PSMB9 RAB4A RIGI RNF213 RSAD2 SERPING1 SHFL SHISA5 SP100 SP110 SPATC1L STAT1 STAT2 TAP1 TAP2 TRIM14 TRIM21 TRIM56 UBE2L6 UFC1 USP18
Column: media-3.xlsx-Sheet1-Stressed_EC_cells_1_MDA5_627_-_Ctrl_vs_IFNa_24_h

Genes (37): ACTG1 ADAR APOL6 B2M BST2 CMPK2 DDX60 DTX3L EIF2AK2 EPSTI1 HELZ2 IFI44 IFI6 IFIT1 IFIT3 IRF9 ISG15 LGALS3BP LY6E MOV10 MX1 OAS1 PARP12 PARP14 PARP9 PLSCR1 PSMB8 RIGI RNF213 RSAD2 SP110 STAT1 TAP1 TAP2 UBA52 UBE2L6 USP18
Column: media-3.xlsx-Sheet1-Stressed_EC_cells_1_MDA5_627_-_Ctrl_vs_IFNa_48_h

Genes (881): ABCA3 ABCD3 ABHD14A ABHD16A ACADVL ACAT1 ACP2 ACTB ACTG1 ACTR10 ACTR2 ACVR1C ADAM9 ADAR ADIPOR1 ADSL AFF1 AGO2 AGPAT2 AGPS AGRN AGT AHCY AIFM1 AKAP11 AKIRIN2 AKT3 ALDH1A1 ALG2 ALPK3 AMACR AMBRA1 AMPD2 ANKFY1 ANKRD10 ANXA6 AP1S1 AP2M1 AP3B1 APMAP APOE APOL2 APOL6 APPL1 APPL2 ARAF ARFGAP2 ARFGEF3 ARHGEF40 ARL1 ARL15 ARL6IP5 ARL8A ARMCX1 ARMCX3 ARPC2 ARPC4 ARRDC1 ARVCF ASPHD1 ASS1 ATAD1 ATG4B ATN1 ATOX1 ATP2B1 ATP5F1A ATP5IF1 ATP5MC2 ATP5ME ATP5MG ATP5MK ATP5PB ATP5PD ATP6AP2 ATP6V0C ATP6V1A ATP6V1D ATP6V1F ATP6V1H ATRNL1 ATXN2 B2M B9D1 BAG1 BAZ1B BCAR1 BCL7B BCOR BEX1 BICDL1 BIRC6 BLTP2 BMI1 BMPR1A BPTF BRD4 BRPF3 BST2 BTBD1 C12orf75 C19orf53 C1QL1 C1orf122 C2orf68 CACNA1D CACNA2D1 CADM1 CALB2 CALD1 CALM2 CAMK2N1 CAMTA1 CAND1 CAPZA2 CARHSP1 CASD1 CBX4 CBX5 CBX6 CCDC50 CCDC6 CCDC8 CCNC CCNG1 CCNI CCNL1 CD24 CD63 CD68 CD74 CDC16 CDC42BPB CDC42BPG CDC42SE2 CDC5L CDC73 CDCP1 CDS2 CEACAM1 CEBPZOS CELF1 CELF3 CERS4 CFAP36 CGN CHD4 CHGA CHMP1B CHMP2B CHMP5 CHTOP CIRBP CISD1 CKB CLCN3 CLCN4 CLCN7 CLIP4 CLK1 CLSTN1 CMAS CMPK2 CNDP2 CNGA3 CNOT11 CNP COA3 COMMD6 COPS2 COPS5 CORO7 COX14 COX17 COX7A2 COX7A2L CPE CPEB4 CPNE3 CREBZF CRIPT CSTPP1 CTSL CUL3 CUX1 CXXC4 CYB5B CYCS CYRIB DAP3 DBNL DCAF5 DCTN3 DCTN6 DCX DDB1 DDRGK1 DDX46 DDX60 DDX60L DEAF1 DENND11 DGUOK DHX15 DIDO1 DLG5 DMAP1 DNAJC3 DNASE2 DNM2 DNPEP DOCK6 DPP10 DPP6 DPYSL2 DSTN DTX3L ECE1 ECHS1 EDEM2 EDIL3 EEF1A2 EEF1B2 EEF1G EEF2 EFCAB14 EFR3A EGR1 EI24 EIF1 EIF1B EIF2AK2 EIF3A EIF3H EIF3J EIF3L EIF4A2 EIF4B EIF4E EIF4G1 EIF4G2 ELAPOR2 ELF1 ELL2 ELMO2 EML2 ENTPD6 EPHX2 EPSTI1 ERO1B ESYT1 ETFB EVA1B EXOC2 EXOC3 EZR FADS2 FAM168A FAM234A FARP1 FBRS FBXW2 FBXW4 FBXW5 FDFT1 FGD4 FLCN FLII FNBP4 FOCAD FSTL5 FTL FXR2 FZR1 GABARAP GAD2 GALNT1 GANAB GATAD2B GCG GHITM GID8 GLYCTK GMFB GNA11 GNAQ GNG10 GNG2 GOLGA3 GOLGA7 GOSR2 GPAT4 GPATCH2L GPHN GPR107 GPRC5C GPS2 GPX4 GRAMD2B GRINA GRK2 GRN GTF2A2 GTF2F1 GTF3C6 GTPBP1 GTPBP2 GUSB H1-0 H2BC21 H3-3A HADH HDAC2 HELZ2 HERC5 HERC6 HERPUD1 HES1 HEXA HEXB HEXIM1 HGS HINT1 HIRA HMGN1 HMGN3 HNRNPA2B1 HNRNPUL2 HOOK1 HOPX HSBP1 HSD17B4 HSP90AA1 HSPA5 HSPA8 HSPD1 HSPE1 IARS2 IBTK ID1 ID2 IDI1 IER2 IFI27L2 IFI30 IFI35 IFI44 IFI44L IFI6 IFIH1 IFIT1 IFIT3 IFIT5 IFNAR1 IFT57 IGBP1 INA INPPL1 INS IRAK1 IRF9 IRX1 ISG15 IST1 ISYNA1 ITM2B ITM2C ITPR1 IWS1 JUND KANSL1 KAT6A KCNJ6 KCNMA1 KDELR1 KDM1A KDM2A KDM3B KDM6A KHDRBS1 KHSRP KIF12 KIF3A KIF5C KLC1 KMT2B KMT2D KPNA4 KTN1 LAMTOR3 LAP3 LATS1 LCORL LDHB LEMD2 LENG8 LGALS3BP LGMN LIN7C LLGL2 LMBRD1 LNPK LRCH3 LRCH4 LRP11 LRPPRC LSAMP LSM4 LUC7L3 LY6E LZIC MACROH2A2 MAF1 MAFB MAGED1 MAN2A2 MAP1B MAP1LC3A MAP1LC3B MAP2 MAP2K2 MAP2K4 MAP4K4 MAP6 MAP7 MAP7D1 MAPK10 MAPK3 MAPKAPK2 MARCHF9 MARCKSL1 MAX MBD2 MBOAT2 MDK MED25 METAP2 METRN METTL9 MFAP2 MFF MGST3 MIA3 MIB1 MIF MIMS2 MLLT3 MLLT6 MLST8 MLXIPL MMGT1 MOB4 MOCS2 MOGS MOV10 MPC2 MROH1 MT-ATP6 MT-CO1 MT-CYB MT-ND3 MT-ND4 MTCH1 MTCL3 MTERF4 MTMR1 MTMR3 MTSS2 MVB12B MX1 MYD88 MYDGF MYG1 MYH14 MYO18A MYO1D MYO3A N4BP1 NAPA NAXE NBEA NCALD NCOA6 NCOR2 NDRG3 NDST1 NDUFA13 NDUFA2 NDUFA5 NDUFAB1 NDUFB1 NDUFB10 NDUFB11 NDUFB4 NDUFB5 NDUFB8 NDUFC2 NDUFV3 NECTIN1 NECTIN2 NEFM NEU1 NF1 NFASC NHERF1 NKTR NKX6-1 NLK NMD3 NME2 NME3 NME4 NONO NPEPPS NR1D2 NRAS NRCAM NRDC NRXN1 NSA2 NSD1 NSMCE3 NSMF NT5C3A NT5DC2 NUDT3 OAS1 OAZ1 OCLN OGFR ORMDL1 OSBP OXA1L P2RX4 P3H4 P4HA2 PAFAH1B3 PANK3 PAPSS2 PARP12 PARP14 PARP9 PBX3 PCBD1 PCMTD1 PCSK2 PDCD4 PDXK PERP PFDN5 PFKP PFN2 PHF1 PHF10 PHF12 PHF2 PHF3 PHPT1 PI4KB PILRB PINK1 PJA2 PKDCC PKIB PLA2G12A PLEKHA1 PLEKHG3 PLPP5 PLSCR1 PLXNA2 PLXNB2 PML PNMA1 PNMA2 PNRC1 PODXL2 POFUT1 POLR2A POLR2B POR PPM1K PPP1R12A PPP1R15B PPP1R7 PPP1R9B PPP2CA PPP3CA PPP3CB PPP6C PRAF2 PRDX3 PRDX5 PRKACB PRKD2 PROC PRPF19 PRPF6 PRRC2A PRRC2C PSD3 PSMA7 PSMB5 PSMB8 PSMC2 PSMD13 PSME1 PSPC1 PTBP3 PTEN PTPA PTPN23 PTPRF PTPRK PTPRS PTPRT PTS PUF60 PUM2 PYGO2 QARS1 QPCT QRICH1 RAB11FIP1 RAB13 RAB25 RAB4A RAB5B RAB8A RABGAP1 RABGAP1L RABGGTB RACK1 RAVER1 RBFOX2 RBM10 RBM15B RBM23 RBM25 RBM47 RBMX RCAN2 RCN1 REC8 RELL1 RERE REXO2 RFK RFX3 RFX6 RGS2 RHOA RIC3 RIGI RNF10 RNF11 RNF114 RNF213 RNF4 RNF40 RNF8 RNH1 ROCK1 RPRD1A RSAD2 RSPRY1 RSRP1 RTF1 RTKN RTN4RL2 RUFY3 RUSF1 S100A6 SAR1B SARAF SAT1 SAT2 SCARB2 SCFD1 SCG2 SCGN SCN3B SCOC SCYL1 SEC11A SEC14L1 SEC24C SELENOW SERBP1 SERPINF2 SESN3 SESTD1 SEZ6 SF3B3 SGPP2 SH3GLB2 SH3YL1 SHFL SHISA5 SIL1 SIPA1L3 SLC12A7 SLC25A1 SLC25A11 SLC25A3 SLC25A46 SLC25A5 SLC26A11 SLC30A9 SLC35G2 SLC36A4 SLC39A6 SLC39A7 SLC7A2 SLTM SMAD2 SMG5 SMIM10L1 SMIM30 SMIM32 SNRNP40 SNRPB2 SNX13 SNX3 SNX9 SOCS6 SOX4 SOX5 SP100 SP110 SPATS2L SPECC1L SPG7 SPPL2B SRC SRCAP SREBF1 SRP68 SRP9 SRPRA SRSF3 SSR3 ST6GAL1 STARD10 STAT1 STAT2 STMN2 STMP1 STRAP STUB1 STX16 STX1A SUCO SUGP2 SUMO3 SUN1 SUPT6H SVIP SYMPK SYNJ2 SYNRG TAF10 TAF13 TAP1 TAP2 TAPBP TCAF1 TCEAL8 TCN2 TDRD7 TENT5A TFE3 THOC7 TIMM13 TIMM8B TJP1 TM9SF2 TMBIM1 TMEM205 TMEM50A TMEM63C TMEM9B TMSB10 TMSB4X TNFSF10 TNKS TNPO2 TNRC6B TOLLIP TOMM20 TOMM5 TOMM7 TOMM70 TPD52L2 TRA2A TRAPPC5 TRIM14 TRIM24 TRIM25 TRIQK TSC22D1 TSG101 TSPAN33 TSPAN7 TSPYL4 TSTD1 TTC14 TTC17 TTR TUBGCP6 TUSC3 TUT4 TXNDC11 TXNDC17 UBA52 UBE2B UBE2L6 UBE2O UBE2Q2 UBE2Z UBE4A UBL3 UBR2 UBTD2 UFC1 UGDH ULK1 UNC80 UNC93B1 UQCC1 UQCRB USP12 USP18 USP25 USP3 VAMP8 VAPB VARS1 VAV2 VEGFA VIM VMP1 VPS13B VPS25 VPS26B VPS39 VPS45 VPS52 VPS54 VWA5B2 WDFY1 WDR59 WDR83OS WIPF2 WNK1 WNT4 WSB1 XAB2 XRN1 YIPF4 YTHDC1 YTHDF3 ZBTB10 ZC3H15 ZC3H7B ZC3HAV1 ZCRB1 ZDHHC20 ZFAND3 ZFP36L2 ZFR ZMAT2 ZMYM2 ZMYM3 ZMYND11 ZNF264 ZNF410 ZNF467 ZNF516 ZNF618 ZRANB2 ZSWIM8
Column: media-3.xlsx-Sheet1-Endocrine_progenitors_MDA5_946T_-_Ctrl_vs_IFNa_24_h

Genes (788): ABCA3 ABCA5 ABHD12 ACBD5 ACBD6 ACP2 ACTG1 ACTR10 ACVR1C ADAM10 ADAR ADIPOR1 AGO2 AGRN AHCY AHDC1 AKAP8L ALG2 ANKFY1 ANKHD1 ANXA11 AP1S1 AP2A2 AP3B1 APEH APMAP APOE APOL2 APOL6 ARF4 ARFGAP2 ARFGEF3 ARHGDIA ARHGEF10L ARID4B ARL15 ARL5B ARLN ARMC8 ARMCX1 ARMCX3 ARNT2 ARRDC3 ASAH1 ASPHD1 ATAD1 ATG4B ATOSA ATOX1 ATP11B ATP13A3 ATP2A2 ATP5F1A ATP5F1D ATP5F1E ATP5IF1 ATP5MC2 ATP5MC3 ATP5ME ATP5MG ATP6AP1 ATP6V0A1 ATP6V0C ATP6V1A ATP6V1E1 ATP6V1F ATRX ATXN10 B2M B4GAT1 BAZ1B BBLN BCCIP BCOR BEX3 BMI1 BPTF BRD10 BRD3 BRPF3 BST2 BTBD2 BTBD7 C19orf53 C1QL1 C1orf122 C2CD5 C6orf120 CACNA1D CADM1 CALB2 CALD1 CALU CALY CAMK1D CAMK2N1 CAND1 CANX CARHSP1 CBX4 CBX5 CCDC124 CCDC28B CCDC50 CCDC8 CCNI CCNL1 CCSER2 CD151 CD2AP CD59 CD63 CD74 CD81 CD99 CDC42BPA CDC42BPB CDC73 CDH2 CDK5RAP3 CDS2 CEACAM1 CEBPG CEP350 CERS4 CERS6 CERT1 CFL1 CGGBP1 CHD9 CHGA CHMP1B CHMP2A CHMP5 CHPF CHPF2 CHST9 CHTOP CIRBP CKB CLCN4 CLCN7 CLDND1 CLK1 CLTB CMPK2 CMTM6 CNGA3 CNP CNPY3 COA4 COL4A5 COL5A2 COPB1 COPE CORO7 COX14 COX6C COX7A2 COX7A2L CPD CPNE1 CPSF7 CREBZF CRYBA2 CSNK1D CSTB CTNNBIP1 CTSA CUL3 CXXC4 CYB5R3 CYP51A1 CYSTM1 CYTH2 DAAM1 DAP3 DCTD DCTN3 DCXR DDB1 DDIT3 DDR1 DDT DDX17 DDX60 DDX60L DEAF1 DENND11 DENND4A DHX15 DHX36 DHX9 DIDO1 DIPK1B DMAP1 DNAJA1 DNAJC10 DNAJC3 DNAJC5 DNAJC7 DNM2 DNTTIP2 DPH3 DPP10 DPYSL2 DSG2 DST DTX3L DUSP16 DYNC1H1 DYNLT1 DYRK2 EDEM2 EDEM3 EEF1B2 EEF1G EEF2 EFCAB14 EFR3A EIF2AK2 EIF2S3 EIF3A EIF3H EIF3J EIF3L EIF4B ELAPOR2 ELL2 ENO1 ENTPD6 EPSTI1 ETFB EVA1B EXOC2 EXOC3 FAM3C FAR1 FARSA FASN FBXL16 FBXO2 FBXW2 FBXW5 FLVCR1 FNBP1L FNBP4 FNIP1 FNIP2 FNTA FOCAD FTL GAA GCHFR GHITM GID8 GINM1 GIPR GIT1 GLS GNAI2 GNB1 GNG2 GNG4 GNL3 GOLM2 GOSR2 GPAT4 GPC3 GPHN GPI GPR107 GPX4 GRIPAP1 GSK3A GSTM3 GTPBP1 GTPBP2 H1-0 H1-2 H2BC21 H3-3A HBS1L HDGF HELZ2 HERC5 HERC6 HEXB HIRA HM13 HNRNPA2B1 HNRNPAB HNRNPUL2 HOOK1 HOPX HSD17B14 HSP90AB1 HSPA1B HUWE1 IAH1 IBTK ID1 IFI27L2 IFI30 IFI35 IFI44 IFI44L IFI6 IFIH1 IFIT1 IFIT3 IFIT5 IGBP1 ILF2 INA INPP5F INSM1 IRF2BP2 IRF9 IRX1 ISG15 ISL1 ISYNA1 ITCH ITM2C IWS1 JAZF1 JMJD1C JTB JUN KCNJ6 KCNMA1 KDM1A KDM3B KDM4C KDM6A KDM6B KHNYN KIDINS220 KIF1B KIF5C KLHL15 KMT2E KPNA4 KPNA6 KXD1 LAP3 LAPTM4A LARP1 LARP4 LASP1 LATS1 LCORL LEMD2 LENG8 LEPROTL1 LGALS3BP LGMN LIN7C LLGL2 LMNA LRCH2 LRCH3 LRIG1 LRIG3 LRPPRC LSAMP LSM4 LUC7L3 LY6E LY6H MAF1 MAGED1 MANBA MAP1B MAP1LC3A MAP2 MAP2K2 MAP3K4 MAP6 MAPK10 MAPK14 MAPK3 MAPK6 MAPRE1 MARCHF9 MARCKSL1 MAT2A MAVS MAX MBD2 MBOAT2 MBOAT7 MDK MDM4 MED14 MEIS1 MEST METRN MFAP2 MFF MGST3 MIA3 MICOS10 MIER1 MIF MKLN1 MLEC MLLT6 MOV10 MSANTD4 MSMO1 MT-CO3 MT-CYB MT-ND4L MTCH1 MTERF4 MTMR1 MTMR3 MTMR9 MTSS2 MX1 MXD4 MYG1 MYO3A NAPA NAV1 NAXE NDUFA11 NDUFA13 NDUFA2 NDUFA3 NDUFAB1 NDUFAF3 NDUFB10 NDUFB7 NDUFB8 NDUFB9 NDUFV2 NDUFV3 NECTIN3 NEFM NEMF NF1 NICOL1 NKTR NKX2-2 NMD3 NME2 NME3 NME4 NOL4 NOP53 NR1D2 NR3C1 NRAS NSA2 NSD1 NSMF NT5DC2 NUFIP2 NUS1 NYNRIN OAS1 OCLN OGFR ONECUT2 ORMDL1 OTUB1 OXA1L P3H4 PAFAH1B2 PAFAH1B3 PANK3 PAPSS1 PAPSS2 PARP12 PARP14 PARP9 PBRM1 PBX3 PBXIP1 PCBD1 PCBP4 PCM1 PCMTD1 PCNX1 PCSK1N PCSK2 PDE3B PDIA3 PFDN5 PFKP PHF14 PHF21A PI4KB PILRB PINK1 PKM PLAGL2 PLIN3 PLPP3 PLPPR5 PLSCR1 PLXNA2 PNMA1 PNPLA2 PNPLA7 PNRC1 POLR1D POLR2H POLR2L POR PPM1A PPM1B PPM1K PPP1R1A PPP1R7 PRDX2 PRDX4 PRKAA1 PRKD2 PRPF40A PRR12 PRRC2C PSAP PSD3 PSMB5 PSMB8 PSMC2 PSMD10 PSME1 PSPC1 PTEN PTP4A3 PTPRK PTPRN PTPRN2 PTPRS PUF60 PUM2 PXN QARS1 QRICH1 R3HDM4 RAB11B RAB11FIP1 RAB25 RAB3B RAB3GAP1 RAB3IP RAB4A RAB5A RAB5B RABGAP1 RABGAP1L RACK1 RAD21 RAD23A RAP1A RAP1GAP RAP2C RAVER1 RBBP6 RBBP7 RBM23 RBM25 RCAN2 REC8 REEP3 RFX3 RFX6 RGL2 RGS2 RGS4 RHOA RHOB RHOC RIC3 RIGI RIMBP2 RLIM RNASE4 RNF103 RNF213 RNF4 RNF40 RNH1 ROCK1 RPRD1A RRAGD RSAD2 RSPRY1 RTKN RTN4RL2 S100A13 SARM1 SC5D SCAMP2 SCARB2 SCCPDH SCD SCFD1 SCGN SDR39U1 SEC24C SENP2 SERBP1 SERPINI1 SESN3 SEZ6 SEZ6L SGCB SGPP2 SH3GLB1 SH3PXD2A SHFL SHISA5 SHOC2 SLC12A7 SLC16A12 SLC25A3 SLC25A39 SLC25A46 SLC26A11 SLC29A4 SLC39A7 SMAD5 SMARCA1 SMARCA5 SMARCE1 SMG5 SMIM15 SMIM32 SNX13 SNX14 SNX9 SOAT1 SOX5 SP100 SP110 SP3 SPATS2L SPECC1L SPEN SPTSSB SRCAP SRP54 SRP72 SRSF3 SST ST6GALNAC6 STARD10 STAT1 STAT2 STK40 STRAP STRN4 STT3A STUB1 STXBP2 STXBP5 SUCLG1 SUCO SUPT16H SUPT6H SYNJ2 SYNRG SYT11 SYT4 TACC2 TAF10 TAP1 TAP2 TAX1BP3 TBC1D16 TBL1XR1 TDRD7 TENT5A TEX2 THUMPD1 TIMM13 TJP1 TLE5 TLK1 TMED8 TMEM141 TMEM147 TMEM167A TMEM205 TMEM259 TMEM50A TMEM63C TNKS TOB1 TOMM20 TOMM7 TPGS1 TPH1 TRA2A TRAPPC5 TRIM14 TRIM2 TRIM24 TRIM25 TRIM8 TRIO TRO TRRAP TSPAN1 TSR3 TSTD1 TTC14 TTC17 TTC3 TTR TUBGCP6 TUT4 UAP1 UBA3 UBA52 UBA6 UBE2A UBE2L6 UBE2Q1 UBE2Q2 UBE3A UBE3C UBR2 UBXN6 UCP2 UFC1 UQCC1 UQCC2 UQCRB USP14 USP18 USP25 USP33 USP48 VARS1 VASP VAT1 VEGFB VMA22 VPS13B VPS25 VPS26B VPS36 VPS37A VPS39 VPS41 VPS54 VPS72 VTN VWA5A WASHC4 WDR83OS WIPF2 WSB1 XIAP XRN1 YIF1A YIPF4 YPEL2 YTHDC1 YTHDF2 YTHDF3 ZBTB10 ZC3H15 ZC3HAV1 ZDHHC20 ZFAND1 ZFAND3 ZFP36L2 ZNF121 ZNF146 ZNF264 ZNF410 ZNF608 ZNF638 ZNF644 ZNF655 ZNF706 ZNRF2 ZRANB1 ZRANB2 ZSWIM8
Column: media-3.xlsx-Sheet1-Endocrine_progenitors_MDA5_946T_-_Ctrl_vs_IFNa_48_h

Paper: PMC12776413 (part 7 of 14)
